Paper: PMC6590040
Gene lists read by software from the paper's tables and supplementary files (Rummagene). Names were converted to human gene symbols, whatever the organism studied; row order is not kept.

Column: jcav10p3054.nxml--Histology
Caption: Table **2**  Clinical features in 24 patients with genital tract carcinomas and malformations identified from literatureACMACCAEACASCSCCCIS
Genes (5): ASAH1, CISH, CYLD, FBN2, SERPINB3
